Paper: PMC9268066
Source: Rummagene, which extracts columns of genes from supplementary tables. Genes are given as human symbols even where the study used another organism, and not in the table's order.

Column: molecules-27-04275.nxml--Key_Molecules
Caption: toxin-induced liver injury, liver regeneration, hepatic ischemia/reperfusion injury (HIRI), viral hepatitis, AIH, and HCC (**Table 1**)  Key molecules of non-canonical NF-κB signaling pathway regulate liver diseasesBAFFBAFFRCD40LTRAF2TRAF3NIKp52CD40LTβIKKαLTαLIGHTLTβRTWEAKFn14OX40cIAP1/cIAP2CD40/CD154RANKLCD154RELB
Genes (11): TRAF3 TNFSF11 TNFSF13B CD40LG CD40 TNFSF14 TRAF2 RELB TNFRSF13C TNFSF12 TNFRSF4
